Paper: PMC9623518
Gene lists read by software from the paper's tables and supplementary files (Rummagene). Names were converted to human gene symbols, whatever the organism studied; row order is not kept.

Column: FEB4-12-1996-s001.xlsx-Sheet1-Table_S4
Caption: of the mutations identified in each gene in all samples is shown in Table **S4**  Table S4. The percentage change in variant allele frequency in the 109 genes  Click here for additional data file
Genes (108): AAK1, ALK, ANKRD26, AP1B1, APC, ASXL1, ATG9B, ATM, AURKA, AXL, B3GNT4, BAG1, BCL2L2, BCORL1, BNIP2, BRCA2, C7orf25, CALCR, CASP8, CASP9, CCDC85A, CDX2, CHEK1, CLEC3B, CNDP1, CPEB2, CYC1, CYSRT1, DRC3, EPCAM, EVC, FAM120C, FAM181B, FAM241A, FANCA, FEZ2, FGFR4, FLT3, FMNL2, FNDC1, FOXD2, GJA3, GSX2, GZF1, HCLS1, HMCN2, HNF1A, HOXA1, ID3, IRS2, IRX3, KCNJ12, KCNN2, KDM4B, KRT19, KRT77, LRCOL1, LRP11, MAN1B1, MANF, MBIP, MCC, MEDAG, MSH3, MST1R, MT1A, MTAP, MTX1, MYCL, MZT1, NAXE, NICOL1, NKX6-2, NLE1, NUTM1, PALLD, PARP3, PARP4, PAX5, PDCD1LG2, PLEKHH3, PNMA3, POLDIP2, PPHLN1, PRDM15, PTEN, RAI1, RBM23, RGMB, RNASE7, SDHD, SIX5, SLC34A2, SRA1, SRD5A2, SRRM3, SYN2, TAS2R42, TCF4, TEK, TMCC1, TMEM184A, TRPM5, WDR90, WDR97, XG, ZAN, ZNF598

Column: FEB4-12-1996-s002.xls-Table_S1-Unnamed_1
Caption: sites, we identified 109 genes with mutation sites in each of the samples (Table **S3**)  Table S3. The list of 109 genes with mutation sites in each of the samples  Click here for additional data file
Genes (107): AAK1, ALK, ANKRD26, AP1B1, APC, ASXL1, ATG9B, ATM, AURKA, AXL, B3GNT4, BAG1, BCL2L2, BCORL1, BNIP2, BRCA2, C7orf25, CALCR, CASP8, CASP9, CCDC85A, CDX2, CHEK1, CLEC3B, CNDP1, CPEB2, CYC1, CYSRT1, DRC3, EPCAM, EVC, FAM120C, FAM181B, FANCA, FEZ2, FGFR4, FLT3, FMNL2, FNDC1, FOXD2, GJA3, GSX2, GZF1, HCLS1, HMCN2, HNF1A, HOXA1, ID3, IRS2, IRX3, KCNJ12, KCNN2, KDM4B, KRT19, KRT77, LRCOL1, LRP11, MAN1B1, MANF, MBIP, MCC, MEDAG, MSH3, MST1R, MT1A, MTAP, MTX1, MYCL, MZT1, NAXE, NICOL1, NKX6-2, NLE1, NUTM1, PALLD, PARP3, PARP4, PAX5, PDCD1LG2, PLEKHH3, PNMA3, POLDIP2, PPHLN1, PRDM15, PTEN, RAI1, RBM23, RGMB, RNASE7, SDHD, SIX5, SLC34A2, SRA1, SRD5A2, SRRM3, SYN2, TAS2R42, TCF4, TEK, TMCC1, TMEM184A, TRPM5, WDR90, WDR97, XG, ZAN, ZNF598
